Paper: PMC13589402
Gene lists read by software from the paper's tables and supplementary files (Rummagene). Names were converted to human gene symbols, whatever the organism studied; row order is not kept.

Column: iovs-67-11-34_s003.xlsx-PSI-mutil_isoform_gene_name
Genes (19): MYL12A EIF3E RTN4 TPM1 APP DSC3 ERICH5 PAX6 TP63 SAT1 CTSL RPS19 CD44 UACA RACK1 TXNL4A CAB39 FGFR3 DST

Column: iovs-67-11-34_s005.xlsx-1d_0d_DEG_all_RNA-Unnamed_0
Genes (621): WARS1 TRAF4 ISG15 CRYBG1 BAZ2B OTX1 OCLN LBH DUSP6 SLC23A2 EFNA1 ROGDI UBE2D3 RAN TNIP2 VPS4B LDAF1 PIM1 GPRC5A HSPB1 THBS1 ARHGEF28 SLC7A5 HIF1A UAP1 ACVR1B UPK1B NUDT16L1 DDX3X ANXA1 PSME2 GLUL ZC3H6 VMP1 LRG1 NDRG1 FGFR2 NME3 BZW2 CXCL6 SLC25A5 CD44 EIF2S1 PER3 MT1X CRIM1 FAXDC2 TOMM5 PLEKHH3 MAST4 ACOT7 UTP4 TFAP2A FABP3 TRIM28 LRIG3 UACA BCAR3 SYTL1 MAP2K3 PER2 DSG3 SRXN1 SULT2B1 ATF4 MYD88 ICAM1 PTPN1 MDFI TPM1 VASP CCDC6 LSR DDX21 ZYX NECTIN1 RBM8A CLDND1 GADD45G TMPRSS11D CPE CYP26B1 SACK1B TEF XDH VGLL4 SERPINB5 CBR1 WDR43 NR1D1 ATP13A3 ECM1 FBXW11 MAP3K1 SPSB3 PTBP1 GNL3 MRPS34 FAM3C HMOX1 NDUFB7 CD109 RAB7A TUBA1C RAB31 ISG20 FAM169A CTSL LIMK2 EPS8L1 HMGB2 MXD1 RNH1 RCOR1 GAREM1 EVPL GLO1 ZNF703 PLAU TNFSF10 MAPKAPK2 MT3 RERG SLMAP TJP1 ETS2 TP53BP2 APOE EHF HSP90AB1 ZFAND6 SDCBP2 NPEPPS WDR1 JADE1 GNG12 FLOT2 MPZL3 PSMD7 TNFRSF1A SYPL1 BAK1 SYNE2 GLS WLS CD81 CCNI IFI27 YBX3 FAM107A PRRG4 PFKFB3 MARK3 ITGA2 PBDC1 GSTM5 PCDH1 STMN1 OARD1 S100A4 HES1 FAM135A AGFG1 NYNRIN SLC38A1 PCMTD1 LAD1 ARF4 CLCF1 HSPD1 IL4R ETF1 RETREG1 NOP58 ACTR3 IL20RB SLC4A7 SRSF2 MXRA5 MEIS2 MKNK2 PIK3IP1 PRELID1 GTF2I RAB10 SOX7 KRT23 KRT27 ETV3 PCK1 TXNRD1 TPM3 MMP10 IGFBP2 ST3GAL1 MEIS1 IL6ST DDR1 EIF3B ZFP36L1 OSBPL1A ST3GAL4 LAMC2 FERMT1 PIM3 TRIM36 ADH1B TPM4 DUSP5 CDH3 SEMA4B TENT5A RASD1 RRAS2 LAMB1 WNT4 YWHAZ HYPK SNAI2 FGFR3 GRINA CDKN2B GPHA2 EIF4EBP1 ANXA2 HBEGF SCOC S100A9 CAV2 PSME3 SDCBP NUCKS1 SLC16A3 TSC22D2 RAC1 KRT17 PHIP CCT3 REX1BD PPP1CB EHD1 YBX1 TRIB1 SERP1 FBLIM1 CYSTM1 WWTR1 HBP1 PYCARD HK2 DST ANP32A LMO7 SQSTM1 SACK1A MYLIP ACTN4 SOD2 EIF3A PLLP TMEM40 UCHL3 B4GALT5 SERPINB2 PGAM1 PPA1 PHLDB3 TMEM14C GIPC1 TUBA4A KITLG NUPR1 VPS37B R3HDM4 RPL10 MRPL14 TOP1 EIF1 NIFK EFNB2 CD55 SLC6A14 MAL2 BCL10 GADD45B MET KLHDC2 EIF6 SFN DUSP7 GSTA3 TMEM9 ABCE1 ZFP36L2 MAFF DCN PER1 NIPAL1 CAB39 FAT2 EPAS1 PTRH2 EIF5B PLAAT2 TGFA LGALS3 RPS4X RRP9 JPT1 DUSP23 CSNK1A1 FHL2 TNFAIP8 PICALM SMARCD2 TSC22D1 PHLDB2 PRDX5 ANKRD37 HCFC1R1 LY6D CTSD PYGL PPP4R1 ADAMTS1 NAA50 MSN ID2 TSC22D3 SMAGP PHF5A NIBAN2 CSRP2 KCNK1 TMSB10 SLC6A6 CA12 CHD6 GTPBP4 TSPO NTRK2 BCL2L11 RIPK4 TP73 ARG2 BMP7 NR2F6 TGM2 UGCG PI3 LASP1 CCT2 HSP90B1 HNRNPAB ANAPC16 S100A14 MAP4K4 MUC1 PHC2 SLC7A1 PPP1R35 FOSL1 EGR1 EZR BTG2 CXADR BEND5 PA2G4 LAMA3 NOP56 RB1 TMEM265 LYPD3 RBMS1 GAL GRHL3 PRDM1 MMP1 SERPINB1 GPX2 APC NUCLEOLIN PNPLA8 YWHAG DHRS9 NR4A1 ALDH1A3 ATF3 AKIRIN2 PPM1G NOP16 UPP1 PENK TP63 CXCL14 BBX KRT16 NOTCH3 PRMT1 PXDC1 HNRNPU MTHFD2 STING1 FOXN3 LRRC8A DMRTA2 ID3 FSCN1 TUBB6 RNF19B PNKD TRIP6 RNF213 ZNF207 VAV3 RCL1 ARPC5L PITPNB EFHD2 CXCL8 CAST TIMP3 BCL2L1 LRRFIP1 S100A10 RNASET2 GSTO1 ZNF750 SDC4 SEC61G TSC2 PLK2 PLAT IFI16 KRT6A ACTG1 EGR2 BAZ1A S100A16 CCL20 F2RL1 LMO4 NR2F2 PLPP2 LRRC59 IGSF9 PIP FAM89A SCARA3 ST3GAL6 STUB1 F3 CARHSP1 KRT24 KDELR2 PLEKHG3 EIF3D VMO1 EMP1 KRT15 ZNF292 NR4A2 BCL11A TXNIP LGR4 PTP4A2 CLDN7 EIF4E ADGRF1 S100A2 PFDN2 BAG1 EGLN3 KRT13 SAT1 FST SRSF7 GPNMB TNFAIP1 EPHA2 GEM RAB5IF IGFBP5 PSMD12 SNU13 CXCL17 PPP1R3C GNAI3 OXSR1 EIF4A1 KRT19 TMPRSS2 GSPT1 PNO1 S100A8 CIRBP ZNFX1 OSR2 ZFAND5 ZNF395 WFDC2 CNN3 ANXA5 AQP5 TBCA TFRC B4GALT1 SLC28A3 NFKB1 JAG1 SH3YL1 HLF GALNT3 DNAJA2 IFNGR2 BCAM MVP CAMSAP2 IL13RA1 SNRPD1 NFKBIA SLC12A2 CSTB RARB PDLIM5 BPHL NAA15 CXCL16 NR1D2 IRF7 PPP1R14C XPC SIPA1L2 PPP2CB ARHGEF3 LGALSL RRP1 EMP2 SLC20A1 COXFA4L2 KDM7A CBX6 ERICH5 DHX15 TFAP2C SPAG9 CLIC1 TGFB2 RBM47 CCT5 APOBEC3A PFN1 ATF7IP DBP PIK3R1 FOXP1 MSMO1 ZFP36 CYP26A1 FOSB MYCBP2 ZBTB4 TMCC3 MACF1 VEGFA RHOD PTP4A1 PDCD4 STK35 METRNL HSPA5 GRPEL1 LMNA AREG SERPINA3 FOS GYG1 EMB RALBP1 ERRFI1 STRN3 EHD4 DCUN1D5 IL1R1 BCAP31 BHLHE40 PROM2 AGPAT2 LYAR MYO1E PSME4 NOLC1 IRF6 EIF4G2 CDKN1A STK17A IFNGR1 PEA15 RAP1B CCDC34 GAPDH UBE2H MRPL15 TMEM51 EPGN SFPQ TIMP1 MAPK6 BOC NABP1 BZW1 PTPRF TNFRSF10A ZFTRAF1 MIMS2 ID1 DUSP1 SLC26A2 PTGS2 PAX6 SERPINE1

Column: iovs-67-11-34_s005.xlsx-3d_0d_DEG_all_RNA-Unnamed_0
Genes (405): PFN1 CD81 TMPRSS11D LAMC2 SGK1 TMSB10 FGFR3 ECM1 STK35 GAPDH NME3 DHRS9 MSN IMPA2 FAM169A PCK1 EGR2 CCNL1 TSC22D3 PGAM1 TENT5A JDP2 EMB SRI NCCRP1 ARHGDIB MT1X LYPD2 ABI3BP FCGRT ID3 TFAP2C S100A2 WFDC2 PPIC TAX1BP3 FAM3C IFI6 GLUL EGR1 IFITM1 RIDA BCL2L13 PTGS2 TNS4 APOBEC3A IL13RA1 GEM DAPL1 FAM107A HBEGF KRT4 TMPRSS11E LY6G6C TP63 ANXA1 ARPC1B MEIS2 BOC TSC2 MSMO1 DDX60 GPX2 UBE2V1 CSTA NTRK2 PLS3 TMEM265 ISG20 FHL2 ATP5F1E SLC6A14 S100A4 MT-ND1 EIF6 S100A9 SYNE2 RHCG TALDO1 CTNNBIP1 DBP SPTBN1 LYNX1-SLURP2 PIK3IP1 ACTR3 PLAAT2 CCDC80 TXNDC17 KDSR DSC3 CYP26B1 FOXC1 RAB5IF KRT23 ALDH1A3 ANXA5 GPBP1L1 PER1 FXYD5 DCN ANXA2 NR4A2 KRT5 CSRP2 WLS PALLD TPM2 CPE CXCL6 ASH1L SPINK5 EEF1B2 NFKBIZ PTP4A1 GSTA3 ARPC3 TMEM40 EIF4EBP1 BNIP3 ATF3 RASD1 PLAC8 NICOL1 OTX1 HMOX1 RIN2 TUBB6 ANKRD12 CA2 PSMB7 S100A10 UACA KRT19 TPM1 UGCG SLC38A2 SERPINB1 CDKN2B SEC61G BCL11A SCEL MT-ATP6 PKP3 TGM2 FAM3D SACK1A NUCKS1 NDRG1 KRT24 PER3 DUSP1 ATOX1 TMEM167A EPS8L1 SOX15 XDH PLK2 MKNK2 AQP3 FGFR1 CSRNP1 CP CAPG GPR15LG NR1D1 SERPINB5 CTSD BMP7 DYNLL1 MAL2 FOS RNASET2 MYC IFI27 HNRNPH1 BCL7A FGFR2 PTN MT-ND4 ARHGEF3 METRNL MYCBP2 ATP6V1D NPC2 SLC38A5 GPRC5A PRDX6 SNCG KRT14 MDK BTG2 SLC26A2 RBP1 KRT6A SERPINB6 AQP5 S100A6 APC SSPN PCMTD1 ITGA2 PMEPA1 GSTM5 SULT2B1 CYP26A1 PDCD4 NOTCH3 TEF TPM3 KRT17 OSR2 RGS2 SINHCAF GALNT3 KRT7 SERPINB2 S100A16 DSTN STOM ARPC2 TGFB2 LY6D RAB10 CXADR FN1 MVP PI3 SLPI RAC1 CXCL17 MXD1 NHERF1 MEIS1 CARHSP1 CTSL BHLHE40 KRT78 MPHOSPH8 EGLN3 PLAU SPP1 TSC22D1 ADH1B PER2 PPP4R1 FOSB PCSK5 ID1 TYMP VAV3 LTBP4 MYLIP HLF COL4A2 HIF1A VMP1 FOXP1 FST MT-ND3 DMRTA2 PLEKHH3 STING1 IL6R IL20RB IGFBP3 NYNRIN MUC1 S100P S100A14 CSAD JPT1 SDCBP2 ERICH5 PCDH1 DDX17 RPLP0 MT-ND2 RBMS1 MMP1 SH3YL1 UXS1 F3 CASP7 TGFBI MAP1LC3A FTH1 AMFR CALD1 LAMB1 SERPINE2 TUBA1C DST ID2 SYPL1 CTSH MGARP BCAM MXD4 CBR1 XPC ITGB1 BEND5 GSTO1 GPHA2 KMT2E ARG1 SRSF5 MT-ND5 RAB25 ABRACL KRT16 SLC6A6 CAST RETREG1 UPK1B ARID5B LAMB4 PYGL FAXDC2 CSTB NR4A1 EFNA1 IL4R VIM PAX6 TUT4 AMD1 JAG1 ROGDI TIMP3 SLC23A2 CYP1B1 KRT27 SLC2A1 TXNIP ZFP36L1 MYL12A CRIM1 TAGLN LMO4 CLCA2 TNNT3 CIRBP EPAS1 DSG3 SPARC DHRS3 B4GALT5 ASPH GADD45B VEZF1 S100A13 GADD45G CLIC4 RHOD IGF2 EBP ETHE1 SULF2 TSTD1 RFC1 FBLIM1 CLIC1 ZFP36 PDLIM1 PIK3R1 IVL MAP4K4 COL1A1 S100A8 ANO1 MT3 PIP NR1D2 MT-ND4L MARCHF6 TPM4 PPIF KRT13 MT-ND6 LGALS3 HERPUD1 ISG15 H2AZ1 DDIT3 GABRP CLIC3 SIGIRR KRT15 FLNA TYMS RAB11A IVNS1ABP RBM47 PHIP ATP1B1 MALL ACTG1 RPL32 PENK ZFP36L2 AP3S1 DDR1 FSCN1 DDX5

Column: iovs-67-11-34_s007.xlsx-switchGene0_9_sameCellType-ACOT7
Genes (55): ZFYVE21 ARID5B MAL2 PTP4A2 ECI1 CAB39 GTF2I TMEM134 GSN ERICH5 TNIP2 RAB18 NME1-NME2 LIMA1 SRP54 CWC15 GPBP1 HERPUD1 ANXA7 TPM1 TRA2B UAP1 UBE2D3 OS9 SCP2 TPM4 RBBP7 OLA1 UROD CACYBP HCFC1R1 FMC1-LUC7L2 FLOT2 PRMT1 CLU SNU13 SSR1 TSG101 ATP6V0D1 NRBP1 HDGF MYL12A MACROH2A1 PPP1CC TUBA1A NT5C3A HNRNPAB RTN4 MYLIP USO1 PPP1R7 NRP2 CHTOP H2AZ2 ZNF644

Column: iovs-67-11-34_s008.xlsx-top_genes-gene
Genes (24): TSC22D3 ALG13 VMA21 TPM1 SAYSD1 TRIM33 VEZT ALG2 USP39 NAA38 PI4K2A NOL8 TMEM134 KDELR2 HLA-E CSNK1D ANKRD10 CDKN2B GTF2H1 GMPPB WDR41 SSR1 PRMT2 USP15
